Paper: PMC3929553
Gene lists read by software from the paper's tables and supplementary files (Rummagene). Names were converted to human gene symbols, whatever the organism studied; row order is not kept.

Column: 1471-2156-15-27.nxml--Nearest_gene
Caption: showed only one significantly associated SNP (p = 6.10 × 10-7) for DFI at 6**4**  The significant SNPs associated with component traits of residual feed intakeGABRR2CBLN4ENSSSCG00000024586RGS14COL4A3BPANKRD31GCNT4FAM169A
Genes (7): RGS14 CBLN4 FAM169A ANKRD31 CERT1 GCNT4 GABRR2
